Paper: PMC5288156
Source: Rummagene, which extracts columns of genes from supplementary tables. Genes are given as human symbols even where the study used another organism, and not in the table's order.

Column: oncotarget-07-52888.nxml--EVENT
Caption: putative oncogenic aberrations was extremely high with only a PTEN frameshift mutation and a MSH**2**  Comparative summary of cancer-associated findings from tumor SC_9008Gene Copy NumberAPCAR8qPTENRB1MutationMutationsTP53SPOPNCOR2ASXL2PBRM1ARID1BARID2MSH2NCOR1ExpressionKLK2Germline56 AGMC Genes
Genes (14): APC, AR, ARID1B, ARID2, ASXL2, KLK2, MSH2, NCOR1, NCOR2, PBRM1, PTEN, RB1, SPOP, TP53

Column: oncotarget-07-52888-s002.xlsx-broad-maf_modified_nonsyn_filte-Gene
Caption: colorectal cancer [30] was identified in the germline of SC_9010 by both sequencing centers (**Supplementary Table 3**)
Genes (886): A2ML1, AATF, ABCA13, ABCC11, ABCG5, ACACB, ACADM, ACO2, ACP6, ACP7, ACSBG1, ACSBG2, ACTR2, ADAM2, ADAMTS9, ADCY9, ADGRA2, ADGRF1, ADGRL4, AFAP1L2, AFF2, AFM, AGAP1, AGO2, AIM2, AJAP1, AKAP10, AKAP9, AKT2, ALDH16A1, ALDH3B2, ALK, ALOX15, ALPK2, ALPP, ALX1, AMBN, AMZ1, ANAPC1, ANK2, ANK3, ANKHD1, ANKIB1, ANKMY1, ANKRD12, ANKRD13A, ANKRD42, ANO4, APC, APCDD1, API5, AQP2, AR, ARFGAP2, ARHGAP20, ARHGAP25, ARHGAP28, ARHGAP44, ARHGAP6, ARHGEF10L, ARHGEF37, ARHGEF40, ARID1B, ARID2, ARNT, ASPRV1, ASXL2, ATOSA, ATP11A, ATP2B4, ATP9B, AUTS2, B2M, BBS10, BCL9, BDH1, BIRC6, BLTP3B, BMP8A, BNIP5, BPI, BSN, BST2, BTNL2, C1S, C3, C3orf38, C6orf15, C7, CACNA1A, CACNA1C, CACNG3, CADPS, CADPS2, CAPZB, CARD8, CARM1, CASQ2, CASZ1, CAT, CATSPER1, CBARP, CBFA2T3, CBX4, CCAR2, CCDC136, CCDC14, CCDC171, CCDC178, CCDC181, CCDC32, CCDC40, CCDC50, CCM2L, CCND2, CD244, CD33, CD4, CD93, CDH10, CDH12, CDH16, CDH22, CDH6, CDH9, CDK12, CDK20, CDYL2, CELA3B, CELSR2, CELSR3, CENPB, CENPC, CENPE, CEP57, CFAP20DC, CFB, CFH, CGGBP1, CGNL1, CHD4, CHI3L1, CHRFAM7A, CHRNA1, CILP, CIP2A, CKAP5, CKM, CLASP1, CLCA4, CLEC16A, CLEC9A, CLTC, CLUH, CMYA5, CNKSR2, CNNM3, CNOT1, CNOT10, CNTRL, COBLL1, COL14A1, COL19A1, COL28A1, COL4A6, COL6A1, COL6A6, COLQ, CPAP, CPE, CPEB2, CPLANE1, CPS1, CPT1A, CREB5, CRX, CSMD3, CSNK2A1, CSPG4, CSPP1, CSRNP1, CST8, CTIF, CTNNA2, CTSD, CTSK, CUL9, CUX1, CWF19L2, CXCR2, CXXC1, CYP21A2, DBF4, DBX1, DBX2, DCAF4L2, DCDC1, DCST1, DCTN6, DDX17, DDX41, DET1, DHDDS, DIDO1, DIP2C, DIRAS3, DIS3L2, DLGAP3, DLX6, DNAH1, DNAH8, DNAJB2, DNAJC10, DNAJC6, DNASE1L3, DOCK3, DOCK6, DOCK7, DROSHA, DSCAM, DSG4, DTX3, DTX3L, DUOX2, DUSP6, DVL2, DYM, ECEL1, EIF2AK3, EIF2AK4, EIF2S1, EIF3A, ELAVL1, ELK3, ELN, ENTPD3, EPDR1, EPHA4, ERAL1, ERC1, ERGIC1, ERICH1, ERMN, ESPL1, ESR2, ESYT3, ETFDH, EVC2, EXOC1, EXOSC4, EZH2, FAAP100, FABP6, FAHD2B, FAM124B, FAM177B, FAM193A, FAM78B, FANCA, FAT2, FBN1, FBXL14, FBXL16, FBXL2, FBXO15, FBXO30, FCER1A, FCGBP, FCRL3, FCRL5, FCSK, FFAR1, FGF7, FGFR3, FIBCD1, FLAD1, FLG, FLNB, FLNC, FLRT2, FMN2, FN1, FNDC1, FOLH1, FOLR3, FOXA2, FOXD4, FOXK2, FOXN3, FREM2, FRMD4A, FURIN, FUS, FXR1, G3BP2, GABBR1, GABRB2, GABRG1, GALNT17, GALR1, GAS6, GBP3, GDAP1L1, GGA1, GIGYF1, GJA8, GK5, GLI2, GLP2R, GNS, GOLGA3, GP6, GPATCH8, GPC5, GPD2, GPR19, GPR20, GPR37L1, GPR39, GRINA, GRIPAP1, GRK6, GRM5, GRM6, GSDMD, GUCA2B, GYS1, HBA2, HCN1, HCN4, HDAC2, HDHD3, HEATR1, HECW2, HEPHL1, HIPK3, HK3, HOXA4, HOXB5, HRNR, HS3ST4, HSF2BP, IFT80, IGF2R, IGFN1, IGSF8, IKBKB, IL16, IL17RB, IL20, IMMT, IMPG2, INSRR, INTS1, INTS11, IPO4, IREB2, ITGB5, ITIH3, ITPR2, IZUMO2, JADE2, JAK1, JARID2, KALRN, KANK4, KAT2A, KCNA5, KCNF1, KCNH8, KCNJ12, KCNJ3, KCNQ3, KCTD16, KDM6B, KDSR, KIAA0586, KIF16B, KIF1A, KIF24, KIF26A, KIF2B, KIRREL1, KLHDC7B, KLHL42, KMT2C, KMT2D, KNDC1, KNOP1, KPNB1, KRABD3, KRT26, KRT36, KRT6A, KRT76, KSR2, LAMA5, LAMB4, LARP4, LAS1L, LCOR, LDHD, LENG1, LGR5, LHCGR, LHX6, LMNA, LMTK1, LONP1, LRP1B, LRP2, LRPPRC, LRRC66, LRRIQ1, LUC7L3, LURAP1, LY96, LYPLA2, MACROD2, MAGI1, MAMSTR, MAN2B1, MANF, MAP4, MARK4, MBD5, MBNL2, MCEE, MCM6, MCTP1, MED12L, MEDAG, MEPCE, MET, METAP2, METTL25B, MGA, MGAT4C, MICAL2, MICB, MIDEAS, MIEF2, MIOX, MITF, MKI67, MMUT, MOB3C, MOCOS, MOGS, MON2, MORC2, MPDU1, MPDZ, MPHOSPH9, MPPED1, MRE11, MROH2B, MROH9, MRPL15, MRPS25, MS4A6A, MSH2, MSI1, MTCL1, MUC16, MUC2, MUC3A, MXRA8, MYBPHL, MYH2, MYO16, MYO3A, MYO3B, N4BP3, NAGLU, NCAPD3, NCAPH, NCDN, NDFIP1, NDOR1, NECAB2, NECAP1, NEFH, NEK6, NEO1, NEU2, NEURL4, NEXN, NFASC, NFKB1, NHLH2, NKAIN3, NKD1, NKTR, NLRP11, NLRP3, NOAZFP, NOL4L, NOTCH1, NPBWR1, NPHP3, NPHP4, NPHS1, NR1D1, NRXN1, NT5M, NTPCR, NTRK1, NUAK1, NUDT12, NUDT13, NUDT7, NUP160, NUP188, NUP210, NUP210L, OGDH, OPN3, OR2A42, OR2AE1, OR2S2, OR4C46, OR4N2, OR5AS1, OR5D16, OR5H6, OR6C70, OR8D1, OTUD4, P4HA2, PACSIN2, PALM, PANX2, PARP6, PAX7, PAXBP1, PBRM1, PCDH10, PCDH15, PCDH17, PCDH19, PCDHA13, PCDHA8, PCDHGA12, PCDHGA3, PCED1A, PCLO, PCMTD2, PCNX1, PCSK1, PCSK4, PCSK5, PDE5A, PDK4, PDS5A, PDZRN4, PEAR1, PELI1, PER2, PEX7, PGBD5, PHF1, PHF21B, PHTF2, PIK3C2G, PIK3CG, PIP5K1C, PKD1, PKDREJ, PKHD1, PLA2G15, PLA2G4D, PLCB4, PLCD1, PLEC, PLEKHB1, PLEKHG7, PLXNA2, PNMA5, PNPLA8, POLA1, POLE, POLR3C, POU4F2, PPARGC1B, PPFIA1, PPIE, PPP1R26, PPP1R42, PPP2R3B, PRB4, PRDM13, PRDM9, PRELID1, PRMT7, PRPF8, PRR14, PSD2, PSKH2, PSMC1, PSTPIP1, PTCH2, PTPRD, PTPRK, PTPRM, PTPRN, PUM3, PWP2, PYGB, RAD54B, RADIL, RANBP2, RAPGEF1, RAPGEF2, RASAL1, RASGRP4, RBL2, RBM12B, RBM5, RBPJ, REG1B, RELB, REPIN1, RETSAT, RHBDF1, RHBDL3, RIMBP2, RIMS2, RIOK1, RIOK3, RIPOR1, RIPOR3, RMDN2, RNF111, RNF181, RNF213, RNF40, ROBO1, ROCK1, RP1L1, RPA4, RPAP1, RPL22, RPRD2, RPS4X, RSBN1, RSL1D1, RTL9, RTP4, RUNX2, RUSC1, RUSC2, RUVBL2, RWDD4, RYR1, RYR2, RYR3, S1PR2, SAAL1, SAGE1, SAMD4B, SAMD7, SCARB2, SCGB1D2, SCN1A, SCN5A, SDC4, SDK1, SEC31A, SEC31B, SECISBP2, SEMA3E, SEMA4C, SEMA5B, SERINC3, SERPINA4, SERPINA6, SERPINE2, SETX, SFMBT1, SH2D3C, SHC4, SHISA3, SHOX, SHROOM3, SIN3B, SIPA1L3, SKIC3, SLC12A3, SLC12A6, SLC15A1, SLC1A2, SLC25A40, SLC26A4, SLC31A2, SLC34A3, SLC36A1, SLC37A4, SLC39A3, SLC8A2, SLCO6A1, SLITRK6, SMC4, SMCHD1, SMYD1, SNAPC4, SND1, SNRNP200, SON, SORCS2, SORL1, SOS1, SOX3, SP140, SPAG9, SPATA31E1, SPDL1, SPEG, SPHKAP, SPIDR, SPMIP9, SPOP, SPSB1, SPTA1, SPTAN1, SPTBN1, SRL, SSB, SSH2, SSUH2, ST3GAL6, ST8SIA2, STAB2, STAU1, STRADB, STRN3, SULF1, SUPT16H, SUPT5H, SUPT7L, SUSD1, SUV39H1, SVEP1, SYCP2, SYNE1, SYNE2, SYNPO, SYT16, SYT3, SYTL2, TAF1B, TAL1, TANC1, TAOK3, TARS1, TAS2R50, TBC1D12, TBC1D9, TCF20, TCP10L, TDRD7, TEKT2, TENM2, TENM4, TFDP1, TGM2, THBS2, THEMIS, THEMIS2, THSD4, TLR4, TM6SF2, TMEM128, TMEM131, TMEM183A, TMEM245, TMEM259, TMEM60, TMF1, TNFRSF11A, TNFRSF19, TNFRSF6B, TNFSF12-TNFSF13, TNIK, TNR, TNXB, TOM1L2, TOMM70, TONSL, TP53, TP53I13, TRAM1L1, TRIB2, TRIM17, TRIM29, TRIM33, TRIM39, TRIM48, TRIM56, TRIM6, TRIP12, TRMT1, TRPM3, TRPM6, TRPV2, TSC2, TSHR, TSNAXIP1, TTC4, TTC5, TTLL10, TTN, TUBB4B, TWF1, TXLNB, UBQLN4, UBR2, UFSP1, UGT2B4, UNC13B, UNC79, UPRT, UQCRC1, URM1, USH1C, USH2A, USP34, USP44, USP6NL, UTRN, VKORC1L1, VPS13A, VPS13C, VPS9D1, VWA3B, VWF, WDR12, WDR43, WFIKKN2, WRN, XKR4, XKR7, YARS1, YPEL3, YTHDF2, YY1, ZBBX, ZBTB38, ZC2HC1C, ZC3H3, ZCCHC12, ZCWPW2, ZDHHC1, ZEB1, ZFC3H1, ZFHX3, ZMAT4, ZNF100, ZNF184, ZNF189, ZNF2, ZNF229, ZNF23, ZNF281, ZNF282, ZNF34, ZNF358, ZNF396, ZNF398, ZNF416, ZNF426, ZNF440, ZNF568, ZNF646, ZNF683, ZNF707, ZNF71, ZNF726, ZNF763, ZNF782, ZNF783, ZNF80, ZNF805, ZNF816, ZNF821, ZNF875

Column: oncotarget-07-52888-s003.xlsx-ummaf_parsed_for_cols_txt-Gene
Caption: copy loss and MSH2 inactivating indel, respectively, identified by both centers (Table 2 and **Supplementary Table 4**)
Genes (1246): A2ML1, A3GALT2, AAK1, AASDH, AATF, ABCA13, ABCC11, ABCE1, ABCG4, ABCG5, ABHD3, ACACB, ACADM, ACO2, ACP6, ACP7, ACSBG1, ACSBG2, ACTR2, ACVR2A, ADAM2, ADAM9, ADAMTS9, ADAMTSL4, ADCY6, ADCY7, ADCY9, ADD2, ADGB, ADGRA2, ADGRF1, ADGRL4, ADRB1, AFAP1L2, AFF2, AGAP1, AGO2, AGRN, AGXT, AIM2, AJAP1, AKAP10, AKAP9, AKT2, ALDH16A1, ALDH2, ALDH3B2, ALK, ALOX15, ALPK2, ALPP, ALX1, AMBN, AMT, AMZ1, ANK2, ANK3, ANKHD1-EIF4EBP3, ANKIB1, ANKMY1, ANKRD11, ANKRD12, ANKRD13A, ANKRD35, ANKRD42, ANO4, ANTXR2, AP1M2, APBA1, APC, APC2, APCDD1, API5, AQP2, AQP6, AR, ARFGAP2, ARHGAP20, ARHGAP25, ARHGAP44, ARHGAP6, ARHGEF10L, ARHGEF17, ARHGEF37, ARHGEF38, ARHGEF40, ARHGEF7, ARID1B, ARID2, ARL14EP, ARNT, ARVCF, ASB12, ASH1L, ASIP, ASPG, ASPRV1, ASXL2, ATOSA, ATOSB, ATP11A, ATP2A1, ATP2B4, ATP6V0A2, ATP9B, ATRNL1, AUTS2, AVPR2, BACE2, BAG6, BAHCC1, BAX, BBS10, BCL9, BCL9L, BDH1, BHLHE40, BICRA, BIRC6, BLTP3B, BMP8A, BNIP5, BPI, BRD10, BRD3, BRINP1, BSN, BST2, BTG2, BTNL2, C1QL4, C1QTNF5, C1S, C2, C3, C3orf38, C6orf15, C7, CACNA1A, CACNA1C, CACNA1H, CACNA1I, CACNG3, CADPS, CADPS2, CALML5, CAPZB, CARD11, CARD8, CARM1, CASP1, CASP7, CASQ2, CAT, CATSPER1, CATSPERB, CBARP, CBFA2T3, CBX4, CCAR2, CCDC120, CCDC136, CCDC14, CCDC15, CCDC166, CCDC171, CCDC178, CCDC181, CCDC184, CCDC3, CCDC40, CCDC50, CCM2L, CCND2, CD244, CD33, CD4, CD93, CDC42BPB, CDH10, CDH11, CDH12, CDH16, CDH22, CDH26, CDH6, CDH9, CDK12, CDK20, CDS1, CDX4, CDYL2, CEL, CELA1, CELA3B, CELSR2, CELSR3, CENPE, CEP57, CFAP20DC, CFAP418, CFAP65, CFH, CFHR3, CGGBP1, CGNL1, CHD1, CHD4, CHD8, CHD9, CHDH, CHI3L1, CHODL, CHRNA1, CHRNA10, CHUK, CILP, CIP2A, CKAP2, CKAP5, CKM, CLASP1, CLCA4, CLCN7, CLDN6, CLEC16A, CLOCK, CLTC, CLUH, CMTM1, CMYA5, CNKSR2, CNNM3, CNOT1, CNOT10, CNTRL, COBLL1, COL14A1, COL19A1, COL28A1, COL4A1, COL4A6, COL6A1, COL6A6, COLQ, COQ6, CPAMD8, CPAP, CPD, CPE, CPEB2, CPLANE1, CPS1, CPT1A, CREB5, CRX, CRYBG3, CSF1R, CSMD3, CSNK2A1, CSPP1, CSRNP1, CST8, CTIF, CTNNA2, CTSD, CTSK, CTU1, CUL9, CUX1, CWF19L2, CXCR2, CXXC1, CYP27A1, DBF4, DBX1, DBX2, DCAF4L2, DCC, DCHS2, DCST1, DCTN6, DDB1, DDX17, DDX27, DDX41, DET1, DHDDS, DIAPH2, DIDO1, DIP2C, DIRAS3, DIS3L2, DLGAP3, DMRT2, DNAH1, DNAH12, DNAH8, DNAJB13, DNAJB2, DNAJC10, DNAJC6, DNASE1L3, DNHD1, DOCK3, DOCK6, DOCK7, DROSHA, DSCAM, DSG4, DTX3, DTX3L, DUOX2, DUSP6, DVL2, DYM, DYNC2H1, DYNC2I1, EBF4, ECEL1, EFCAB3, EFCAB5, EFR3B, EFTUD2, EIF1AX, EIF2AK3, EIF2AK4, EIF2S1, EIF3A, ELAVL1, ELAVL3, ELK3, ELN, EMX1, ENO2, ENTPD3, ENTREP3, EPHA4, ERAL1, ERC1, ERCC2, ERGIC1, ERI2, ERICH1, ERMN, ESPL1, ESR2, ESRP1, ESYT3, ETFDH, EVC2, EXOC1, EXOC3L2, EXOSC4, EZH2, FAAH, FAAP100, FABP6, FAHD2B, FAM111B, FAM124B, FAM177B, FAM186A, FAM193A, FAM47B, FAM78B, FANCA, FAT2, FBN1, FBN2, FBXL14, FBXL16, FBXL17, FBXL2, FBXO2, FBXO30, FBXO34, FCER1A, FCRL3, FCRL5, FCSK, FERMT2, FFAR1, FGFBP1, FGFR3, FHAD1, FIBCD1, FKBP15, FLAD1, FLG, FLNB, FLNC, FLRT2, FMN1, FN1, FNDC1, FNDC4, FOLR3, FOXA2, FOXN1, FOXN3, FREM2, FRMD4A, FSIP2, FURIN, FUS, FXR1, G2E3, G3BP2, G6PC1, GABBR1, GABRB2, GABRG1, GABRP, GAD2, GALNT17, GALR1, GAMT, GAS6, GBA3, GBP3, GDAP1L1, GGA1, GGT6, GIGYF1, GINS1, GJA8, GK5, GLI2, GLP2R, GNS, GOLGA3, GP6, GP9, GPANK1, GPATCH8, GPD2, GPR146, GPR162, GPR19, GPR20, GPR37L1, GPR39, GPSM1, GRB14, GRIN2D, GRINA, GRIPAP1, GRK2, GRK4, GRK6, GRM4, GRM5, GRM6, GSDMD, GSE1, GUCA2B, GYS1, HBA2, HCN1, HCN4, HDAC2, HDHD3, HEATR1, HECW2, HEPHL1, HIPK3, HIVEP3, HK3, HOMEZ, HOXA3, HOXA4, HOXB3, HOXB5, HOXB7, HPSE2, HS3ST4, HS6ST3, HSF2BP, HSPG2, ICA1, IFIH1, IFNGR1, IFT80, IGF2R, IGFN1, IGSF8, IKBKB, IL16, IL17RB, IL20, IMMT, IMPG2, INSRR, INTS1, INTS11, IPO4, IQSEC2, IREB2, IRS1, ISG20L2, ITGB5, ITIH3, ITPR2, IZUMO2, JADE2, JAK1, JARID2, JPH2, JPH4, JUNB, KALRN, KANK4, KANSL1, KAT2A, KCNA5, KCNAB3, KCNB2, KCNF1, KCNH4, KCNH8, KCNJ18, KCNJ3, KCNQ3, KCP, KCTD1, KCTD16, KDM3B, KDM6B, KDSR, KIAA0586, KIF16B, KIF1A, KIF23, KIF24, KIF26A, KIF2B, KIF5C, KIF7, KIRREL1, KLF14, KLHDC2, KLHDC7B, KLHL20, KLHL41, KLHL42, KMT2C, KMT2D, KNDC1, KNOP1, KPNA7, KPNB1, KRABD3, KRT26, KRT36, KRT76, KSR2, L1TD1, LAMA5, LAMB4, LARGE2, LARP4, LARP7, LAS1L, LCA5L, LCOR, LDHD, LELP1, LENG1, LGR5, LHCGR, LIME1, LIPT1, LMAN1, LMNA, LMOD3, LMTK1, LMTK3, LONP1, LONP2, LOXHD1, LRIT1, LRP1, LRP1B, LRP2, LRPPRC, LRRC14B, LRRC66, LRRIQ1, LRRIQ3, LRTM3, LSP1, LSR, LTBP3, LUC7L3, LURAP1, LY96, LYPLA2, MACF1, MACROD2, MAGEL2, MAGI1, MAMLD1, MAMSTR, MAN2B1, MANF, MAP10, MAP1S, MAP3K11, MAP3K6, MAP4, MAP4K5, MAPK8IP1, MAPRE3, MARK4, MBD5, MBD6, MBNL2, MCEE, MCM10, MCM6, MCTP1, MED12L, MEDAG, MEPCE, MET, METTL25B, MFSD6L, MGA, MGAT4C, MICAL2, MICB, MIDEAS, MIEF2, MINDY4, MITF, MKI67, MLLT6, MMD2, MMRN2, MMUT, MOB3C, MOCOS, MOGS, MON2, MORC2, MPDZ, MPHOSPH9, MPLKIP, MRE11, MRGPRF, MROH2B, MROH6, MROH9, MRPL15, MRPS25, MS4A6A, MSH2, MSI1, MTCL1, MXRA8, MYBPC3, MYBPHL, MYH2, MYLK4, MYO16, MYO19, MYO1A, MYO3A, MYO3B, N4BP3, NAGLU, NCAPD3, NCAPH, NCDN, NCLN, NCOR1, NCOR2, NCS1, NDFIP1, NDOR1, NECAB2, NECAP1, NEFH, NEK6, NEK8, NEO1, NEU2, NEURL4, NEXN, NFASC, NFATC1, NFKB1, NHLH1, NHLH2, NHS, NKAIN3, NKD1, NKTR, NKX2-1, NLRP11, NLRP3, NOAZFP, NOBOX, NOL4L, NONO, NOP14, NOTCH1, NPBWR1, NPHP3, NPHP4, NPHS1, NR1D1, NRXN1, NSD1, NT5M, NTPCR, NTRK1, NUAK1, NUDT12, NUDT13, NUDT7, NUP160, NUP188, NUP210, NUP210L, OBSCN, OCSTAMP, OGDH, OGFRL1, OLFML3, OPN3, OPRM1, OR2AE1, OR2S2, OR4C12, OR4D5, OR4N2, OR52B6, OR5AS1, OR5D16, OR5H6, OR6C70, OR6P1, OR8D1, P4HA2, PABPC4, PACSIN2, PALB2, PALM, PANX2, PARP6, PAX7, PAXBP1, PCDH10, PCDH15, PCDH17, PCDH19, PCDHA13, PCDHA8, PCDHGA12, PCDHGA3, PCDHGB6, PCED1A, PCLO, PCMTD2, PCNX1, PCNX2, PCSK1, PCSK4, PCSK5, PDCD11, PDE5A, PDK2, PDK4, PDS5A, PDZRN4, PEAR1, PER2, PEX7, PGBD5, PGF, PHACTR4, PHF1, PHF2, PHF21B, PHGR1, PHRF1, PHTF2, PIK3C2G, PIK3CG, PIP5K1C, PITX3, PKD1L1, PKDREJ, PKHD1, PLA2G15, PLA2G4D, PLCB4, PLCD1, PLD4, PLEC, PLEKHB1, PLEKHD1, PLEKHG7, PLOD2, PLPP1, PLXNA2, PNMA5, PNPLA7, PNPLA8, POLA1, POLD1, POLE, POLE2, POLR3C, POU4F2, PPARGC1B, PPFIA1, PPIE, PPP1R13L, PPP1R16A, PPP1R26, PPP1R37, PPP1R42, PPP3R1, PPP6R1, PPRC1, PRB4, PRDM13, PRDM9, PREX2, PRM3, PRMT7, PRND, PRPF8, PRR14, PRR22, PRRT1, PRRT4, PRSS41, PSD2, PSKH2, PSMC1, PTCH2, PTEN, PTGER4, PTPN23, PTPRD, PTPRM, PTPRN, PUM3, PWP2, PWWP3B, PYGB, PYHIN1, R3HDM2, RAD50, RAD54B, RADIL, RANBP2, RANGAP1, RAPGEF1, RAPGEF2, RASAL1, RASGRP4, RASIP1, RAX2, RBBP8NL, RBL2, RBM12B, RBM27, RBM5, REG1B, REPIN1, RETSAT, RGS12, RGS3, RGS9BP, RHBDF1, RHBDL3, RIMBP2, RIMS2, RIOK1, RIOK3, RIPK3, RIPOR1, RIPOR3, RMDN2, RNF103, RNF111, RNF181, RNF212B, RNF213, RNF40, ROBO1, RP1L1, RPA4, RPAP1, RPL22, RPRD2, RPS4X, RSBN1, RSL1D1, RTL9, RTN4RL2, RTP4, RUNDC3B, RUNX2, RUSC1, RUSC2, RUVBL2, RWDD4, RYR1, RYR2, RYR3, S1PR2, SAAL1, SACK1H, SAFB2, SAGE1, SAMD4B, SAMD7, SBNO1, SCAF1, SCARB2, SCARF1, SCGB1D2, SCN1A, SCN5A, SCNN1A, SDC3, SDC4, SDK1, SDS, SEC16A, SEC31A, SEC31B, SECISBP2, SEMA3E, SEMA4C, SEMA5B, SENP1, SENP2, SERINC3, SERPINA4, SERPINA6, SERPINE2, SERPINE3, SETD1B, SETX, SFMBT1, SFMBT2, SGCD, SH2D3C, SH2D7, SHANK1, SHC4, SHISA3, SHROOM3, SIN3B, SIPA1L1, SIPA1L3, SKIC3, SKOR2, SKP2, SLA2, SLC12A1, SLC12A3, SLC12A6, SLC15A1, SLC16A4, SLC1A2, SLC23A2, SLC23A3, SLC25A40, SLC26A4, SLC2A5, SLC2A7, SLC31A2, SLC34A3, SLC35F5, SLC36A1, SLC37A4, SLC39A3, SLC4A2, SLC4A3, SLC8A2, SLC9A4, SLC9D1, SLCO6A1, SLFN12L, SLIT3, SLITRK6, SLX4, SMCHD1, SMTN, SMYD1, SNAPC4, SND1, SNPH, SNRNP200, SNRNP27, SNTB2, SOAT1, SOCS1, SON, SORCS2, SOS1, SOX3, SP140, SPAG9, SPATA31E1, SPEG, SPHKAP, SPIDR, SPINT3, SPMIP9, SPOP, SPRED3, SPSB1, SPTA1, SPTAN1, SPTBN1, SPTBN2, SPTY2D1, SRCIN1, SRL, SRRM4, SRRT, SSB, SSH1, SSH2, SSUH2, ST18, ST3GAL6, ST8SIA2, STAB2, STARD9, STAU1, STRADB, STRN3, SUDS3, SULF1, SUPT16H, SUPT5H, SUPT7L, SUSD1, SUV39H1, SVEP1, SVOP, SYCE1, SYCP2, SYNE2, SYNPO, SYT15, SYT16, SYT3, SYTL1, TAAR5, TAAR9, TAF1B, TAL1, TANC1, TAOK3, TARS1, TAS1R2, TAS2R50, TBC1D12, TBC1D23, TBC1D9, TCF20, TCP10L, TDRD7, TEAD2, TEKT2, TENM2, TENM4, TFDP1, TG, TGM2, THAP5, THBS2, THEMIS, THEMIS2, THSD4, TJP2, TLN2, TLR4, TLR6, TM6SF2, TMEM128, TMEM131, TMEM132C, TMEM185B, TMEM245, TMEM255A, TMEM259, TMEM60, TMEM70, TMF1, TMIGD2, TNFRSF11A, TNFRSF19, TNFRSF6B, TNFSF12-TNFSF13, TNIK, TNK1, TNK2, TNNC2, TNR, TNS4, TNXB, TOM1L2, TOMM70, TONSL, TP53, TP53I13, TPM1, TRAM1L1, TRIB2, TRIM17, TRIM29, TRIM33, TRIM39, TRIM47, TRIM56, TRIM6, TRIM64C, TRIM7, TRIM77, TRIP11, TRIP12, TRMT1, TRPM3, TRPM6, TRPV2, TSC2, TSHR, TSNAXIP1, TTC28, TTC4, TTC5, TTLL10, TTYH1, TUBB4B, TVP23A, TXLNB, TYSND1, UBAP1L, UBR2, UFSP1, UGT2B4, UNC13B, UNC79, UNC80, UPRT, UQCRC1, URM1, USH1C, USH2A, USP29, USP34, USP44, USP49, USP6NL, UTRN, VIL1, VIM, VKORC1L1, VPS13A, VPS13C, VPS9D1, VWA3B, VWF, WASF3, WDR12, WDR43, WDR81, WFIKKN2, WNT16, WRN, XKR4, XKR7, XPOT, YARS1, YJEFN3, YPEL3, YTHDF2, ZBBX, ZBP1, ZBTB20, ZC2HC1C, ZC3H12B, ZC3H18, ZC3H3, ZC3H6, ZCCHC12, ZCWPW2, ZDHHC1, ZDHHC5, ZEB1, ZFC3H1, ZFHX3, ZFTRAF1, ZMAT4, ZMYM3, ZNF100, ZNF184, ZNF189, ZNF2, ZNF211, ZNF229, ZNF23, ZNF281, ZNF282, ZNF34, ZNF350, ZNF354B, ZNF358, ZNF396, ZNF398, ZNF416, ZNF425, ZNF426, ZNF440, ZNF563, ZNF568, ZNF584, ZNF646, ZNF683, ZNF707, ZNF71, ZNF714, ZNF763, ZNF782, ZNF783, ZNF80, ZNF805, ZNF821, ZNF831, ZNF837, ZNF865, ZNF875, ZSCAN1, ZSWIM8

Column: oncotarget-07-52888-s004.xlsx-SUMMARY-GERM_LINE-GENE
Caption: MSH2 inactivating indel, respectively, identified by both centers (Table 2 and Supplementary Table 4, **5**)
Genes (17): APC, APOB, BRCA1, BRCA2, CACNA1S, DSC2, DSG2, DSP, KCNH2, MUTYH, MYBPC3, NTRK1, PKP2, RYR1, SCN5A, TMEM43, TSC1
